Source: Rummagene, which extracts columns of genes from supplementary tables. Genes are given as human symbols even where the study used another organism, and not in the table's order.

Genes (14): TRDMT1, DNMT3B, NOP2, ALYREF, NSUN7, NSUN6, NSUN2, YTHDF2, NSUN5, YBX1, DNMT3A, NSUN3, DNMT1, NSUN4
Column: 13048_2025_1753_MOESM1_ESM.docx-1-Table_S2_m5C_signature_used_in_correlation_analysis_1

Paper: PMC12288274
